Paper: PMC7893143
Gene lists read by software from the paper's tables and supplementary files (Rummagene). Names were converted to human gene symbols, whatever the organism studied; row order is not kept.

Column: mmc1.doc-1-Primary_antibody
Caption: Multimedia component 1
Genes (13): NOTCH1 AQP1 SRC PDCD4 RET CD68 DAXX AQP3 NOTCH2 FGR NOTCH4 NOTCH3 STAT3
